Source: Rummagene, which extracts columns of genes from supplementary tables. Genes are given as human symbols even where the study used another organism, and not in the table's order.

Genes (85): H2BC4, H2BW2, H2BC12, H2BC8, H2AC11, H2BC14, H4C9, H4C11, H2AZ2, H4C8, H1-1, H1-3, H2BC3, H3C7, H2BC13, H2AC13, H1-4, MACROH2A2, H4C13, H1-2, H2BC18, H4C16, H2AJ, MACROH2A1, H2AC20, H4C3, H2BC6, H4C14, H3C14, H2AC15, H4C12, H4C1, H3C15, H3-3A, H2AC17, H2BC26, H2AB2, H2AC14, H2BC17, H4C15, H2BW1, H2BC11, H4C2, H2AZ1, H3C11, H4C4, H4C5, H2BC5, H4C6, H2AC1, H2AC8, H3C6, H2BC10, H2AB3, H1-8, H1-0, H2BC12L, H3C10, H3C4, H2BC7, H2AC21, H2AC25, H2AC12, H2AC6, H3C12, H2BC1, H2BC21, H1-10, CENPA, H3C8, H3-4, H2AB1, H2AX, H3-3B, H2BC15, H2BC9, H1-6, H2AC16, H3-5, H3C1, H2AC7, H1-7, H1-5, H2AP, H3C13
Column: 13072_2016_109_MOESM5_ESM.xlsx-MS_HistoneDB_human-Ensembl_Gene_ID
Caption: isoforms grouped under a generic term (see Tables 2 and 3; Additional files 4, **5**)  Additional file 5. MS_HistoneDB human entries with links to gene, transcript and protein identifiers

Paper: PMC5223428
